Paper: PMC11149935
Gene lists read by software from the paper's tables and supplementary files (Rummagene). Names were converted to human gene symbols, whatever the organism studied; row order is not kept.

Column: elife-74940-supp2.xlsx-Bead_binding_and_RBPs-RBP_Gerstberger_et_al; elife-74940-supp3.xlsx-raw_data-Gerstberger_et_al
Genes (1529): A1CF AAR2 AARS1 AARS2 AARSD1 ABCE1 ABCF1 ABT1 ACIN1 ACO1 ADAD1 ADAD2 ADAR ADARB1 ADARB2 ADAT1 ADAT2 ADAT3 AEN AFF1 AFF2 AFF3 AFF4 AGFG1 AGO1 AGO2 AGO3 AGO4 AIMP1 AIMP2 AKAP1 AKAP17A AKAP8 AKAP8L ALKBH1 ALKBH5 ALKBH8 ALYREF ANG ANGEL1 ANGEL2 ANKHD1 ANKRD17 APEX1 API5 APOBEC1 APOBEC2 APOBEC3F APOBEC3G APOBEC3H APOBEC4 APTX AQR ARHGEF28 ARL6IP4 ASCC1 ASH1L ATXN1 ATXN1L ATXN2 ATXN2L AUH AZGP1 BARD1 BAZ2A BAZ2B BCDIN3D BCLAF1 BCLAF3 BICC1 BMS1 BOLL BOP1 BRCA1 BRIX1 BUD13 BYSL BZW1 BZW2 C11orf68 C1D C1QBP C2orf15 CACTIN CALR CALR3 CANX CAPRIN1 CAPRIN2 CARHSP1 CARS1 CARS2 CASC3 CAVIN1 CCAR1 CCAR2 CCDC59 CCDC86 CCNT1 CCNT2 CD2BP2 CDC40 CDC5L CDK5RAP1 CDK9 CEBPZ CELF1 CELF2 CELF3 CELF4 CELF5 CELF6 CHERP CHTOP CIRBP CLASRP CLK1 CLK2 CLK3 CLK4 CLP1 CMSS1 CMTR1 CMTR2 CNBP CNOT1 CNOT10 CNOT11 CNOT2 CNOT3 CNOT4 CNOT6 CNOT6L CNOT7 CNOT8 CNOT9 CNP CPEB1 CPEB2 CPEB3 CPEB4 CPSF1 CPSF2 CPSF3 CPSF4 CPSF4L CPSF6 CPSF7 CRNKL1 CRYZ CSDC2 CSDE1 CSTF1 CSTF2 CSTF2T CSTF3 CTIF CTU1 CTU2 CWC15 CWC22 CWC25 CWC27 CWF19L1 CWF19L2 DALRD3 DAP3 DARS1 DARS2 DAZ1 DAZ2 DAZ3 DAZ4 DAZAP1 DAZL DBR1 DCAF13 DCP1A DCP1B DCP2 DCPS DDX1 DDX10 DDX17 DDX18 DDX19A DDX19B DDX20 DDX21 DDX23 DDX24 DDX25 DDX27 DDX28 DDX31 DDX39A DDX39B DDX3X DDX3Y DDX4 DDX41 DDX42 DDX43 DDX46 DDX47 DDX49 DDX5 DDX50 DDX51 DDX52 DDX53 DDX54 DDX55 DDX56 DDX59 DDX6 DDX60 DDX60L DEK DENR DGCR8 DHX15 DHX16 DHX29 DHX30 DHX32 DHX33 DHX34 DHX35 DHX36 DHX37 DHX38 DHX40 DHX57 DHX58 DHX8 DHX9 DICER1 DIMT1 DIS3 DIS3L DIS3L2 DKC1 DNAAF2 DNAAF6 DNAJC17 DNAJC21 DND1 DNMT1 DNMT3B DNTTIP2 DQX1 DRG1 DRG2 DROSHA DUS1L DUS2 DUS3L DUS4L DUSP11 DXO DYNC1H1 DYNLL1 DZIP1 DZIP1L DZIP3 EARS2 EBNA1BP2 EDC3 EDC4 EED EEF1A1 EEF1A2 EEF1AKMT2 EEF1B2 EEF1D EEF1E1 EEF1G EEF2 EEF2K EEFSEC EFTUD2 EIF1 EIF1AD EIF1AX EIF1AY EIF1B EIF2A EIF2AK1 EIF2AK2 EIF2AK3 EIF2AK4 EIF2B1 EIF2B2 EIF2B3 EIF2B4 EIF2B5 EIF2D EIF2S1 EIF2S2 EIF2S3 EIF2S3B EIF3A EIF3B EIF3C EIF3CL EIF3D EIF3E EIF3G EIF3H EIF3I EIF3J EIF3K EIF3L EIF3M EIF4A1 EIF4A2 EIF4A3 EIF4B EIF4E EIF4E1B EIF4E2 EIF4E3 EIF4ENIF1 EIF4G1 EIF4G2 EIF4G3 EIF4H EIF5 EIF5A EIF5A2 EIF5AL1 EIF5B EIF6 ELAC1 ELAC2 ELAVL1 ELAVL2 ELAVL3 ELAVL4 EMG1 ENDOG ENDOU ENDOV ENOX1 ENOX2 EPRS1 ERAL1 ERI1 ERI2 ERI3 ERN1 ERN2 ESF1 ESRP1 ESRP2 ESS2 ETF1 EWSR1 EXO1 EXOG EXOSC1 EXOSC10 EXOSC2 EXOSC3 EXOSC4 EXOSC5 EXOSC6 EXOSC7 EXOSC8 EXOSC9 EZH2 FAM120A FAM120B FAM120C FARS2 FARSA FARSB FASTK FASTKD1 FASTKD2 FASTKD3 FASTKD4 FASTKD5 FAU FBL FBLL1 FBXO17 FCF1 FDXACB1 FIP1L1 FMR1 FRG1 FTO FTSJ1 FTSJ3 FUBP1 FUBP3 FUS FXR1 FXR2 FYTTD1 G3BP1 G3BP2 GAPDH GAR1 GATB GATC GCFC2 GEMIN2 GEMIN4 GEMIN5 GEMIN6 GEMIN7 GEMIN8 GFM1 GFM2 GLE1 GNL1 GNL2 GNL3 GNL3L GPATCH1 GPATCH4 GPATCH8 GPKOW GRSF1 GRWD1 GSPT1 GSPT2 GTF2F1 GTF3A GTPBP1 GTPBP10 GTPBP2 GTPBP3 GTPBP4 GUF1 HABP4 HARS1 HARS2 HBS1L HDLBP HEATR1 HELZ HELZ2 HENMT1 HEXIM1 HEXIM2 HINT3 HNRNPA0 HNRNPA1 HNRNPA1L2 HNRNPA2B1 HNRNPA3 HNRNPAB HNRNPC HNRNPCL1 HNRNPD HNRNPDL HNRNPF HNRNPH1 HNRNPH2 HNRNPH3 HNRNPK HNRNPL HNRNPLL HNRNPM HNRNPR HNRNPU HNRNPUL1 HNRNPUL2 HTATSF1 IARS1 IARS2 IFIH1 IFIT1 IFIT1B IFIT2 IFIT3 IFIT5 IGF2BP1 IGF2BP2 IGF2BP3 IGHMBP2 ILF2 ILF3 IMP3 IMP4 INTS1 INTS10 INTS11 INTS12 INTS2 INTS3 INTS4 INTS5 INTS6 INTS6L INTS7 INTS8 INTS9 IPO11 IPO13 IPO4 IPO5 IPO7 IPO8 IPO9 IREB2 ISG20 ISG20L2 ISY1 JAKMIP1 KARS1 KAT8 KGD4 KHDC1 KHDC1L KHDRBS1 KHDRBS2 KHDRBS3 KHNYN KHSRP KIN KPNB1 KRR1 L1TD1 LARP1 LARP1B LARP4 LARP4B LARP6 LARP7 LARS1 LARS2 LAS1L LCMT2 LENG9 LIN28A LIN28B LONP1 LRPPRC LRRC47 LRRFIP1 LRRFIP2 LSG1 LSM1 LSM10 LSM11 LSM12 LSM14A LSM14B LSM2 LSM3 LSM4 LSM5 LSM6 LSM7 LUC7L LUC7L2 LUC7L3 LUZP4 MAEL MAGOH MAGOHB MAK16 MARF1 MARS2 MATR3 MAZ MBNL1 MBNL2 MBNL3 MCTS1 MECP2 MEPCE METTL1 METTL14 METTL25B METTL2A METTL2B METTL3 METTL5 MEX3A MEX3B MEX3C MEX3D MIF4GD MKRN1 MKRN2 MKRN3 MOV10 MOV10L1 MPHOSPH10 MPHOSPH6 MRM1 MRM2 MRM3 MRPL1 MRPL10 MRPL11 MRPL12 MRPL13 MRPL14 MRPL15 MRPL16 MRPL17 MRPL18 MRPL19 MRPL2 MRPL20 MRPL21 MRPL22 MRPL23 MRPL24 MRPL27 MRPL28 MRPL3 MRPL30 MRPL32 MRPL33 MRPL34 MRPL35 MRPL36 MRPL37 MRPL38 MRPL39 MRPL4 MRPL40 MRPL41 MRPL42 MRPL43 MRPL44 MRPL45 MRPL46 MRPL47 MRPL48 MRPL49 MRPL50 MRPL51 MRPL52 MRPL53 MRPL54 MRPL55 MRPL57 MRPL58 MRPL9 MRPS10 MRPS11 MRPS12 MRPS14 MRPS15 MRPS16 MRPS17 MRPS18A MRPS18B MRPS18C MRPS2 MRPS21 MRPS22 MRPS23 MRPS24 MRPS25 MRPS26 MRPS27 MRPS28 MRPS30 MRPS31 MRPS33 MRPS34 MRPS35 MRPS5 MRPS6 MRPS7 MRPS9 MRRF MRTO4 MSI1 MSI2 MSL3 MTERF4 MTFMT MTG1 MTHFSD MTIF2 MTIF3 MTO1 MTPAP MTREX MTRF1 MTRF1L MTRFR MVP MYEF2 N4BP1 NAA38 NAF1 NANOS1 NANOS2 NANOS3 NARS1 NARS2 NAT10 NCBP1 NCBP2 NCBP2L NCBP3 NELFE NFX1 NGDN NHP2 NIFK NIP7 NKRF NMD3 NOA1 NOB1 NOC2L NOC3L NOC4L NOCT NOL10 NOL11 NOL12 NOL3 NOL6 NOL7 NOL8 NOL9 NOLC1 NOM1 NONO NOP10 NOP14 NOP16 NOP2 NOP53 NOP56 NOP58 NOP9 NOVA1 NOVA2 NPM1 NPM2 NPM3 NR0B1 NSA2 NSRP1 NSUN2 NSUN3 NSUN4 NSUN5 NSUN6 NSUN7 NUCLEOLIN NUDT16 NUDT16L1 NUDT21 NUFIP1 NUFIP2 NUP153 NUP42 NUTF2 NXF1 NXF2 NXF2B NXF3 NXT1 NXT2 NYNRIN OAS1 OAS2 OAS3 OASL PA2G4 PABPC1 PABPC1L PABPC1L2A PABPC1L2B PABPC3 PABPC4 PABPC4L PABPC5 PABPN1 PABPN1L PAIP1 PAIP2 PAIP2B PAN2 PAN3 PAPOLA PAPOLB PAPOLG PARK7 PARN PARP1 PARP12 PARP4 PARS2 PATL1 PATL2 PCBP1 PCBP2 PCBP3 PCBP4 PCF11 PDCD11 PDCD4 PDCD7 PDE12 PEG10 PELO PES1 PHAX PHF5A PHRF1 PIH1D1 PIH1D2 PIN4 PINX1 PIWIL1 PIWIL2 PIWIL3 PIWIL4 PLD6 PLRG1 PNLDC1 PNN PNO1 PNPT1 PNRC2 POLDIP3 POLR1E POLR1G POLR2A POLR2B POLR2D POLR2E POLR2F POLR2G POLR2H POLR2I POLR2J POLR2J2 POLR2J3 POLR2K POLR2L POLRMT POP1 POP4 POP5 POP7 PPAN PPARGC1A PPARGC1B PPIE PPIH PPIL3 PPIL4 PPP1R10 PPP1R8 PPRC1 PPWD1 PQBP1 PRDX1 PRIM1 PRKDC PRKRA PRORP PRP4K PRPF18 PRPF19 PRPF3 PRPF31 PRPF38A PRPF38B PRPF39 PRPF4 PRPF40A PRPF40B PRPF6 PRPF8 PRR3 PSIP1 PSMA1 PSMA6 PSPC1 PSTK PTBP1 PTBP2 PTBP3 PTCD1 PTCD2 PTCD3 PTGES3 PTGES3L-AARSD1 PTRH1 PTRH2 PTRHD1 PUF60 PUM1 PUM2 PUM3 PURA PURB PURG PUS1 PUS10 PUS3 PUS7 PUS7L PUSL1 PWP2 PYM1 QKI QRSL1 QTRT1 QTRT2 R3HCC1 R3HCC1L R3HDM1 R3HDM2 RAE1 RALY RALYL RAMAC RAN RANBP17 RANBP2 RANBP6 RARS1 RARS2 RAVER1 RAVER2 RBBP6 RBFOX1 RBFOX2 RBFOX3 RBM10 RBM11 RBM12 RBM12B RBM14 RBM15 RBM15B RBM17 RBM18 RBM19 RBM20 RBM22 RBM23 RBM24 RBM25 RBM26 RBM27 RBM28 RBM3 RBM33 RBM34 RBM38 RBM39 RBM4 RBM41 RBM42 RBM43 RBM44 RBM45 RBM46 RBM47 RBM48 RBM4B RBM5 RBM6 RBM7 RBM8A RBMS1 RBMS2 RBMS3 RBMX RBMX2 RBMXL1 RBMXL2 RBMXL3 RBMY1A1 RBMY1B RBMY1D RBMY1E RBMY1F RBMY1J RBPMS RBPMS2 RC3H1 RC3H2 RCL1 RDM1 REPIN1 REXO1 REXO2 REXO4 RIDA RIGI RIOK1 RIOK2 RIOK3 RNASE1 RNASE10 RNASE11 RNASE12 RNASE13 RNASE2 RNASE3 RNASE4 RNASE6 RNASE7 RNASE8 RNASE9 RNASEH1 RNASEH2A RNASEH2B RNASEH2C RNASEK RNASEL RNASET2 RNF113A RNF113B RNF17 RNGTT RNH1 RNMT RNPC3 RNPS1 RO60 RP9 RPF1 RPF2 RPL10 RPL10A RPL10L RPL11 RPL12 RPL13 RPL13A RPL14 RPL15 RPL17 RPL18 RPL18A RPL19 RPL21 RPL22 RPL22L1 RPL23 RPL23A RPL24 RPL26 RPL26L1 RPL27 RPL27A RPL28 RPL29 RPL3 RPL30 RPL31 RPL32 RPL34 RPL35 RPL35A RPL36 RPL36A RPL36AL RPL37 RPL37A RPL38 RPL39 RPL39L RPL3L RPL4 RPL41 RPL5 RPL6 RPL7 RPL7A RPL7L1 RPL8 RPL9 RPLP0 RPLP1 RPLP2 RPP14 RPP21 RPP25 RPP25L RPP30 RPP38 RPP40 RPS10 RPS11 RPS12 RPS13 RPS14 RPS15 RPS15A RPS16 RPS17 RPS18 RPS19 RPS19BP1 RPS2 RPS20 RPS21 RPS23 RPS24 RPS25 RPS26 RPS27 RPS27A RPS27L RPS28 RPS29 RPS3 RPS3A RPS4X RPS4Y1 RPS4Y2 RPS5 RPS6 RPS7 RPS8 RPS9 RPSA RPUSD1 RPUSD2 RPUSD3 RPUSD4 RRBP1 RRP1 RRP12 RRP15 RRP1B RRP36 RRP7A RRP8 RRP9 RRS1 RSL1D1 RSL24D1 RSRC1 RTCA RTCB RTF1 RTL3 RUVBL1 RUVBL2 SAFB SAFB2 SAMD4A SAMD4B SAMHD1 SAP18 SARNP SARS2 SART1 SART3 SBDS SCAF1 SCAF11 SCAF4 SCAF8 SECISBP2 SECISBP2L SEPSECS SERBP1 SETD1A SETD1B SETD7 SETX SF1 SF3A1 SF3A2 SF3A3 SF3B1 SF3B2 SF3B3 SF3B4 SF3B5 SF3B6 SFPQ SFSWAP SHQ1 SIDT1 SIDT2 SKIC2 SKIC8 SLBP SLC4A1AP SLIRP SLTM SLU7 SMAD1 SMAD2 SMAD3 SMAD4 SMAD5 SMAD6 SMAD7 SMAD9 SMG1 SMG5 SMG6 SMG7 SMG8 SMG9 SMN1 SMN2 SMNDC1 SND1 SNIP1 SNRNP200 SNRNP25 SNRNP27 SNRNP35 SNRNP40 SNRNP48 SNRNP70 SNRPA SNRPA1 SNRPB SNRPB2 SNRPC SNRPD1 SNRPD2 SNRPD3 SNRPE SNRPF SNRPG SNRPN SNU13 SNUPN SNW1 SON SPATS2 SPATS2L SPEN SPOUT1 SRA1 SRBD1 SREK1 SRFBP1 SRP14 SRP19 SRP54 SRP68 SRP72 SRP9 SRPK2 SRPRA SRRM1 SRRM2 SRRM3 SRRM4 SRRT SRSF1 SRSF10 SRSF11 SRSF12 SRSF2 SRSF3 SRSF4 SRSF5 SRSF6 SRSF7 SRSF8 SRSF9 SSB SSU72 STAU1 STAU2 STN1 STRAP STRBP SUB1 SUGP1 SUGP2 SUPT4H1 SUPT5H SUPT6H SUPV3L1 SURF6 SUZ12 SWT1 SYF2 SYMPK SYNCRIP TAF15 TAF9 TARBP1 TARBP2 TARDBP TARS1 TARS2 TARS3 TBL3 TCERG1 TCOF1 TDRD1 TDRD10 TDRD12 TDRD15 TDRD3 TDRD5 TDRD6 TDRD7 TDRD9 TDRKH TEFM TENT2 TENT4A TENT4B TENT5A TEP1 TERT TEX13A TFAM TFB1M TFB2M TFIP11 TGS1 THG1L THOC1 THOC2 THOC3 THOC5 THOC6 THOC7 THRAP3 THUMPD1 THUMPD2 THUMPD3 TIA1 TIAL1 TIPARP TLR3 TLR7 TLR8 TNPO1 TNPO2 TNPO3 TNRC6A TNRC6B TNRC6C TOE1 TOP1 TOP3B TPR TRA2A TRA2B TRDMT1 TRIM21 TRIM25 TRIM56 TRIM71 TRIT1 TRMT1 TRMT10A TRMT10B TRMT10C TRMT11 TRMT112 TRMT13 TRMT1L TRMT2A TRMT2B TRMT44 TRMT5 TRMT6 TRMT61A TRMT61B TRMU TRNAU1AP TRNT1 TRPT1 TRUB1 TRUB2 TSEN15 TSEN2 TSEN34 TSEN54 TSFM TSLIG3A TSLIG3B TSLIG3C TSN TSNAX TSR1 TSR2 TSR3 TST TTF2 TUFM TUT1 TUT4 TUT7 TXNL4A TXNL4B TYW1 TYW2 TYW3 TYW5 U2AF1 U2AF1L4 U2AF2 U2SURP UBA1 UBA52 UBAP2 UBAP2L UBTF UHMK1 UNK UNKL UPF1 UPF2 UPF3A UPF3B URB1 URB2 URM1 USB1 USP10 USP39 UTP11 UTP14A UTP14C UTP15 UTP18 UTP20 UTP23 UTP3 UTP6 VARS1 VARS2 WARS1 WARS2 WBP4 WDR12 WDR3 WDR36 WDR4 WDR43 WDR46 WDR5 WDR83 WRAP53 XAB2 XPO1 XPO4 XPO5 XPO6 XPO7 XPOT XRCC6 XRN1 XRN2 YARS1 YARS2 YBX1 YBX2 YBX3 YRDC YTHDC1 YTHDC2 YTHDF1 YTHDF2 YTHDF3 ZC3H10 ZC3H11A ZC3H12A ZC3H12B ZC3H12C ZC3H12D ZC3H13 ZC3H14 ZC3H15 ZC3H18 ZC3H3 ZC3H4 ZC3H6 ZC3H7A ZC3H7B ZC3H8 ZC3HAV1 ZC3HAV1L ZC3HC1 ZCCHC13 ZCCHC14 ZCCHC17 ZCCHC2 ZCCHC24 ZCCHC3 ZCCHC7 ZCCHC8 ZCCHC9 ZCRB1 ZFC3H1 ZFP36 ZFP36L1 ZFP36L2 ZFR ZFR2 ZGPAT ZMAT2 ZMAT3 ZMAT5 ZNF106 ZNF239 ZNF326 ZNF346 ZNF385A ZNF473 ZNF579 ZNF598 ZNF622 ZNF638 ZNF768 ZNFX1 ZNHIT6 ZRANB2 ZRSR2
